Source: Rummagene, which extracts columns of genes from supplementary tables. Genes are given as human symbols even where the study used another organism, and not in the table's order.

Genes (5): TLR4, IL6, HMGB1, GAPDH, TLR2
Column: 12879_2018_Article_3346.nxml--Unnamed_0
Caption: Peripheral blood mononuclear cells from children with M. pneumoniae infection or freshly isolated THP-**1**  Foward and reverse primers using for real-time PCRsTNF-αHMGB1IL-6RAGETLR2TLR4GAPDH

Paper: PMC6116361
